Paper: PMC11007035
Source: Rummagene, which extracts columns of genes from supplementary tables. Genes are given as human symbols even where the study used another organism, and not in the table's order.

Column: fbioe-12-1371596.nxml-TABLE_3-Probability_of_finding_a_codon_at_a_given_position
Genes (8): GUCY2C GCA GLS GGCT TAT GCG GLYAT QPCT
